Paper: PMC9584034 (part 1 of 2)
Gene lists read by software from the paper's tables and supplementary files (Rummagene). Names were converted to human gene symbols, whatever the organism studied; row order is not kept.

Column: mmc2.xlsx-SupData1_scRNAmarkers-Unnamed_1
Caption: candidate marker genes based on differential expression for each of the 13 cell types (**Data S1**)  Data S1. Marker genes from scRNA-seq by cell type, related to Figure 1
Genes (994): A2M AANAT ABCA4 ABCB11 ABCC4 ABCD2 ABI3BP ABLIM3 ABTB3 ACBD6 ACSL1 ACSL3 ACTC1 ADAM22 ADAM23 ADAM28 ADAMTS17 ADARB2 ADCY2 ADCY5 ADCY8 ADD2 ADGRB3 ADGRL2 ADGRL3 AFF3 AHCYL2 AHNAK2 AHR AIPL1 AKAP12 AKAP13 ALDH1A2 ALK ANK1 ANKRD28 ANKRD30BL ANKRD37 ANKRD44 ANKS1B ANO2 ANO4 ANOS1 AOPEP APBA1 APC APLP2 APOE APP AQP4 ARAP2 ARHGAP10 ARHGAP15 ARHGAP18 ARHGAP24 ARHGAP29 ARHGAP32 ARHGAP42 ARHGAP44 ARHGEF28 ARHGEF3 ARL15 ARMC9 ARNT2 ARR3 ARRDC3 ASAP1 ASAP2 ASIC2 ASTN2 ASXL3 ATP13A4 ATP1A1 ATP1A2 ATP1B1 ATP2B1 ATP2B2 ATP2B4 ATP6V1F ATP8A2 ATP8B4 ATRNL1 B2M B3GAT2 B4GALT6 BAALC BACH1 BACH2 BASP1 BBS9 BCAS3 BCAT1 BCL2 BHLHE40 BICD1 BMP2K BMPR1B BNC2 BTG2 C1QB C1QL1 C3orf70 C8orf76 CA10 CA8 CABP1 CACNA1A CACNA1B CACNA1C CACNA1D CACNA2D1 CACNA2D3 CACNB4 CACNG3 CACNG5 CACNG7 CADPS CADPS2 CALB1 CALB2 CALD1 CALM1 CAMK4 CAMSAP1 CARMIL1 CASZ1 CC2D2A CCDC136 CCDC85A CD163 CD44 CD74 CD83 CD9 CDC42BPA CDC42EP4 CDC42SE2 CDH11 CDH12 CDH18 CDH20 CDH23 CDH7 CDHR3 CDK14 CDK17 CDK18 CEBPD CELF4 CEMIP2 CEP104 CEP85L CGNL1 CHL1 CHST11 CHST9 CHSY3 CKB CLEC2B CLEC2L CLEC7A CLSTN2 CLU CMIP CMSS1 CMYA5 CNGA1 CNGB1 CNGB3 CNN3 CNTN1 CNTN3 CNTN4 CNTN5 CNTNAP2 CNTNAP4 CNTNAP5 COL11A1 COL23A1 COL24A1 COL25A1 COL4A3 COL4A5 COLEC12 CP CPA6 CPNE8 CRABP1 CRACD CRB1 CREB5 CRMP1 CRYAB CRYBG3 CSGALNACT1 CSMD1 CSMD3 CST3 CTDSPL CTNNA2 CTNNB1 CTNND2 CTSB CTTNBP2 CUX2 CXCL14 CYRIA DAB1 DAB2IP DACH1 DCC DCDC1 DCLK1 DCLK2 DDIT4 DENND3 DGKB DGKD DGKG DGKI DIP2C DISC1 DKK3 DLC1 DLG1 DLG2 DLG5 DLGAP1 DLGAP2 DMD DNAH14 DOCK10 DOCK3 DOCK4 DOCK5 DOCK8 DOK6 DPP10 DPP6 DPY19L2 DPY19L3 DPYD DPYSL2 DPYSL5 DRD2 DSCAM DSCAML1 DST DTNA DTX1 DUSP1 DUSP16 DZIP3 EBF1 ECE1 EDIL3 EFNA5 EFR3A EGF EGFLAM EGFR ELAVL2 ELL2 ELMO1 ELOVL5 EMB ENO1 ENOX1 EPB41L1 EPB41L2 EPB41L3 EPHA5 EPHA6 EPHA7 EPS8 ERBB4 ERBIN ERC1 ESR1 ESRRB ESYT2 ETS2 ETV6 EXOC4 EYA1 EYS F3 FAM110B FAM135A FAM135B FAM13A FAM171B FAM78B FAT3 FBXL7 FGF12 FGF13 FGF14 FGFR1 FHIP1A FILIP1L FKBP5 FLRT2 FLT1 FMN1 FMN2 FMNL2 FOS FOXN3 FOXP2 FRMD3 FRMD4A FRMD5 FRMPD4 FRY FRZB FSD1L FYN GAB1 GAB2 GABRA2 GABRA3 GABRB1 GABRB2 GABRB3 GABRG3 GABRR1 GABRR2 GAD1 GAD2 GALNT13 GALNT17 GALNT7 GALNTL6 GAPDH GAS2 GFAP GFRA2 GHR GJD2 GLCE GLIS3 GLUL GNA13 GNAI3 GNAO1 GNAQ GNAS GNAT1 GNB1 GNGT1 GPC6 GPM6A GPR158 GPR160 GPR183 GPR37 GPX3 GRB10 GRB2 GREB1L GRIA1 GRIA2 GRIA3 GRIA4 GRID1 GRID2 GRIK1 GRIK2 GRIK4 GRIN2A GRIP1 GRK3 GRK7 GRM5 GRM6 GRM7 GRM8 GUCA1B GUCA1C GUCY1A1 GUCY1A2 GUK1 GULP1 GYPC H2AC6 HCN1 HECW1 HECW2 HERPUD1 HES1 HIF1A HIF3A HIVEP3 HKDC1 HLA-DPA1 HLA-DPB1 HLA-DQB1 HLA-DRA HLA-DRB1 HMCN1 HMGCS1 HMGN1 HNRNPLL HS3ST3A1 HS3ST4 HS6ST3 HSP90AB1 HSPA12A HSPA9 HTRA1 HUNK HYCC1 ID2 ID4 IFNGR1 IGF2BP2 IGFBP5 IGSF21 IL1RAPL1 IL1RAPL2 IMPG1 IMPG2 INPP4B INPP5D IQCJ-SCHIP1 IQGAP2 IRAK3 ISL1 ITM2C JAKMIP2 JAM3 JUNB KALRN KAZN KCNB1 KCNB2 KCNC2 KCND2 KCNH5 KCNH7 KCNIP1 KCNIP4 KCNJ2 KCNJ3 KCNJ6 KCNK1 KCNMA1 KCNN2 KCNQ3 KCTD16 KCTD8 KDR KHDRBS2 KHDRBS3 KIAA1217 KIF16B KIF21A KIF26B KIFC3 KLF12 KLHL1 KLHL32 KLHL5 KLHL8 L3MBTL4 LAMA2 LAMP5 LDB2 LGI4 LGR4 LHFPL3 LHFPL6 LHX1 LIN7A LINGO2 LMO3 LPAR6 LPGAT1 LPL LPP LRFN2 LRFN5 LRMDA LRP1B LRP2 LRRC1 LRRC4C LRRC7 LRRFIP1 LRRK2 LRRTM3 LRRTM4 LRTM1 LSAMP LSS LUZP2 LYN MACROD2 MAGI1 MAGI2 MAK MAML2 MAML3 MAN1A1 MAN2A1 MAP3K5 MAP3K8 MAP4 MAP4K4 MAP6 MAPK4 MAPRE2 MARCHF1 MARCHF11 MAST4 MBOAT2 MCC MCF2L MCTP1 MCTP2 MDGA2 ME1 MED12L MEF2A MEGF11 MEGF9 MGARP MGAT4A MGAT4C MGAT5 MGST1 MICAL2 MID1 MLLT3 MLXIP MOB3B MPPED2 MSR1 MSRA MT1G MT1X MT2A MT3 MTHFD1L MTSS1 MTUS2 MYO10 MYO1E MYO3A MYT1L NAALAD2 NALCN NALF1 NAMPT NAV2 NAV3 NCALD NCAM2 NCKAP5 NDRG1 NDRG4 NDST3 NEBL NEDD4L NEFH NEFL NEFM NETO1 NFIA NFIB NIN NKAIN2 NOL4 NOS1AP NOVA1 NPAS3 NPTN NR2E3 NR3C2 NRCAM NRG1 NRG3 NRIP3 NRL NRN1 NRP1 NRXN1 NRXN3 NTM NTNG1 NTRK2 NTRK3 NUDT4 NYAP2 OLFM3 OLR1 ONECUT1 ONECUT2 ONECUT3 OPCML OPN1LW OSBP2 OSBPL10 OSBPL9 OTOGL OTUD7A OXR1 P3H2 PADI2 PAG1 PAK3 PAK5 PALLD PAM PARD3B PARP8 PAX2 PAX5 PAX6 PBX1 PCDH15 PCDH7 PCDH9 PCP2 PCP4 PCSK1N PCSK2 PCSK5 PCSK6 PDC PDE10A PDE1C PDE3A PDE3B PDE4B PDE6A PDE6B PDE6C PDE6G PDE6H PDE7B PDE8B PDZRN4 PEBP1 PELI1 PEX5L PFKFB3 PGM5 PHACTR1 PHACTR2 PHACTR3 PIP5K1B PKD2L1 PLA2R1 PLCB1 PLCB4 PLCE1 PLCH1 PLCL1 PLCL2 PLEKHD1 PLPPR1 PLSCR1 PLXDC1 PLXNA2 PLXNA4 PMEPA1 PMFBP1 PODXL POU6F2 PPARA PPARD PPEF2 PPM1E PPP1R1C PPP1R3C PPP2R2B PPP2R2C PPP4R4 PRELID2 PREX1 PREX2 PRICKLE2 PRKAG2 PRKCA PRKCB PRKCE PRKG1 PROM1 PROX1 PRPH2 PRR16 PRUNE2 PSAP PSD3 PTCHD4 PTEN PTGDS PTN PTPN13 PTPN4 PTPRC PTPRF PTPRG PTPRJ PTPRK PTPRM PTPRO PTPRR PTPRS PTPRT PTPRZ1 PVALB PYGL QKI RAB20 RAB31 RAB41 RABGEF1 RALGAPA2 RALYL RAP1GAP2 RAPGEF1 RAPGEF5 RARB RASD1 RASGEF1B RASGRF1 RASGRP1 RASSF2 RASSF8 RBFOX1 RBFOX2 RBM20 RBMS1 RBMS3 RBPMS RCAN2 RCVRN REL REPS2 REV3L RGR RGS1 RGS20 RGS6 RGS7 RGS8 RGS9 RHBDF2 RHO RHOBTB1 RHOBTB3 RIMS1 RIN2 RIN3 RIT2 RLBP1 RNASET2 RNF144B RNF149 RNF152 ROBO1 ROBO2 ROM1 ROR1 RORA RORB RP1 RPS6KA2 RRH RTN3 RTN4 RUNX1 RUNX1T1 RYR2 RYR3 SAG SAMD4A SAMD5 SAMSN1 SASH1 SAT1 SCAPER SCN1A SCN2A SCN3A SDK1 SEC14L1 SEMA3A SEMA3E SEMA5A SEMA6A SEMA6D SEPTIN4 SEPTIN7 SERINC5 SERPINA3 SERPINI1 SESN3 SESTD1 SGCD SGCZ SGK1 SH3GL3 SH3PXD2B SH3RF3 SHANK2 SHC3 SHISA6 SIPA1L1 SIPA1L3 SKAP2 SLAIN1 SLC11A1 SLC12A7 SLC15A4 SLC17A6 SLC1A3 SLC24A1 SLC24A2 SLC24A3 SLC24A4 SLC25A37 SLC2A1 SLC2A13 SLC2A3 SLC2A5 SLC35F1 SLC35F3 SLC37A1 SLC38A1 SLC44A1 SLC44A5 SLC4A10 SLC4A3 SLC4A4 SLC6A1 SLC6A9 SLC8A1 SLC8A3 SLC9A9 SLCO1C1 SLIT2 SLITRK2 SMAP2 SMPD3 SNCG SND1 SNRPN SNTG1 SNTG2 SNX9 SORBS1 SORBS2 SORCS1 SORCS2 SORL1 SOX5 SOX6 SPARCL1 SPATA13 SPOCK1 SPOCK3 SPON1 SPP1 SRGAP1 SRGAP2 SRGAP2B SRGN SSH2 ST18 ST6GALNAC3 ST6GALNAC5 STAC2 STARD13 STK10 STMN2 STOX2 STRADB STXBP3 STXBP5 STXBP5L SULF1 SV2C SYK SYN2 SYN3 SYNDIG1 SYNE1 SYNE2 SYNPO2 SYNPR SYTL3 TAFA4 TAGLN3 TANC1 TANC2 TAOK3 TBC1D22A TBC1D4 TBXAS1 TCERG1L TCF4 TENM1 TENM2 TENM3 TENM4 TENT5A TF TFAP2B TFRC TGFB2 THRB THSD7A THSD7B TIAM1 TIAM2 TLL1 TLR2 TMEFF2 TMEM108 TMEM132B TMEM132C TMEM132D TMEM163 TMEM178B TMEM196 TMEM65 TMSB10 TMSB4X TMTC1 TMTC2 TNC TNFRSF1B TNR TNS3 TOP2B TOX TOX3 TPM3 TRDN TRHDE TRIM9 TRIO TRPC6 TRPM1 TRPM3 TSPAN9 TTC28 TTC39C TTN TUBB2A TUBB3 UBE2D2 UBE2E2 UCHL1 UGCG UNC5C UNC5D UNC79 USH2A UST UTRN VAT1L VAV3 VEGFA VIM VSX2 VWC2L WIF1 WNT5B WWC1 XKR4 XYLT1 YPEL2 YWHAQ ZBTB7C ZDHHC14 ZEB2 ZFHX3 ZFP36 ZFP36L1 ZFPM2 ZHX2 ZHX3 ZMAT4 ZMYND19 ZNF331 ZNF536 ZNF804A ZNF804B ZSWIM6

Column: mmc6.xlsx-Complex_disease_genes-Unnamed_1
Caption: of LD expanded SNPs that encoded an amino acid change or premature stop codon (**Data S5**)  Data S5. Disease genes containing coding variants, related to Figure 4
Genes (11): APOE ARMS2 C2 C3 CETP CFB CFH COL10A1 FGD6 PLA2G12A SKIC2

Column: mmc6.xlsx-Complex_disease_genes-Unnamed_3
Caption: of LD expanded SNPs that encoded an amino acid change or premature stop codon (**Data S5**)  Data S5. Disease genes containing coding variants, related to Figure 4
Genes (14): CDH11 COL11A1 CSPG4 LOXL1 LRRC27 MYOC PLCE1 RAPSN SH2B3 SIX6 SVEP1 TBC1D21 TLCD5 TRIOBP

Column: mmc6.xlsx-Complex_disease_genes-Unnamed_5
Caption: of LD expanded SNPs that encoded an amino acid change or premature stop codon (**Data S5**)  Data S5. Disease genes containing coding variants, related to Figure 4
Genes (6): C1orf94 HLA-B MAN2A1 MYORG MYSM1 ZNF735

Column: mmc6.xlsx-Complex_disease_genes-Unnamed_7
Caption: of LD expanded SNPs that encoded an amino acid change or premature stop codon (**Data S5**)  Data S5. Disease genes containing coding variants, related to Figure 4
Genes (23): ABCA1 AMOTL2 BMP3 COL10A1 CPT1B CRX DHX15 FNDC3B GNB3 KAZALD1 LRIT2 MGMT NRIP1 PDE11A PRSS56 PTPN5 PYGO1 PZP RDH5 RGR SIX6 SORD TSPAN10

Column: mmc6.xlsx-Monogenic_disease_genes-Bardet-Biedl_syndrome
Caption: of LD expanded SNPs that encoded an amino acid change or premature stop codon (**Data S5**)  Data S5. Disease genes containing coding variants, related to Figure 4
Genes (25): ADIPOR1 ARL6 BBIP1 BBS1 BBS10 BBS12 BBS2 BBS4 BBS5 BBS7 BBS9 CEP19 CEP290 CFAP418 IFT172 IFT27 INPP5E KCNJ13 LZTFL1 MKKS MKS1 NPHP1 SDCCAG8 TRIM32 TTC8

Column: mmc6.xlsx-Monogenic_disease_genes-Cone-rod_dystrophy
Caption: of LD expanded SNPs that encoded an amino acid change or premature stop codon (**Data S5**)  Data S5. Disease genes containing coding variants, related to Figure 4
Genes (71): ABCA4 ADAM9 AIPL1 ATF6 CACNA1F CACNA2D4 CDHR1 CEP78 CERKL CFAP410 CFAP418 CNGA3 CNGB3 CNNM4 CRX DYNC2I2 GNAT2 GUCA1A GUCY2D IFT81 KCNV2 KIZ LRAT MAK MERTK MVK NEK2 NEUROD1 NR2E3 NRL PCARE PDE6A PDE6B PDE6C PDE6G PDE6H PITPNM3 POC1B POMGNT1 PRCD PROM1 PROS1 PRPH2 RAB28 RAX2 RBP3 RDH5 REEP6 RGR RHO RIMS1 RLBP1 RP1 RP1L1 RPE65 RPGR RPGRIP1 SAG SAMD11 SEMA4A SLC4A7 SLC7A14 SPATA7 TRNT1 TTC8 TTLL5 TULP1 UNC119 USH2A ZNF408 ZNF513

Column: mmc6.xlsx-Monogenic_disease_genes-Congenital_stationary_night_blindness
Caption: of LD expanded SNPs that encoded an amino acid change or premature stop codon (**Data S5**)  Data S5. Disease genes containing coding variants, related to Figure 4
Genes (15): CABP4 CACNA1F GNAT1 GNB3 GPR179 GRK1 GRM6 LRIT3 NYX PDE6B RDH5 RHO SAG SLC24A1 TRPM1

Column: mmc6.xlsx-Monogenic_disease_genes-Leber_congenital_amaurosis
Caption: of LD expanded SNPs that encoded an amino acid change or premature stop codon (**Data S5**)  Data S5. Disease genes containing coding variants, related to Figure 4
Genes (25): AIPL1 CABP4 CCT2 CEP290 CRB1 CRX DTHD1 GDF6 GUCY2D IFT140 IFT38 IMPDH1 IQCB1 KCNJ13 LCA5 LRAT NMNAT1 OTX2 PRPH2 RD3 RDH12 RPE65 RPGRIP1 SPATA7 TULP1

Column: mmc6.xlsx-Monogenic_disease_genes-Optic_atrophy
Caption: of LD expanded SNPs that encoded an amino acid change or premature stop codon (**Data S5**)  Data S5. Disease genes containing coding variants, related to Figure 4
Genes (10): ACO2 AFG3L2 MFN2 MIEF1 NBAS NR2F1 OPA1 RTN4IP1 TIMM8A TMEM126A

Column: mmc6.xlsx-Monogenic_disease_genes-Retinitis_pigmentosa
Caption: of LD expanded SNPs that encoded an amino acid change or premature stop codon (**Data S5**)  Data S5. Disease genes containing coding variants, related to Figure 4
Genes (93): ABCA4 ADGRA3 ADIPOR1 AGBL5 AHR ARHGEF18 ARL2BP ARL3 ARL6 BBS1 BBS2 BEST1 CA4 CERKL CFAP418 CLCC1 CLRN1 CNGA1 CNGB1 CRB1 CRX CWC27 CYP4V2 DHDDS DHX38 EMC1 ENSA EYS FAM161A FSCN2 GUCA1B HGSNAT HK1 IDH3B IFT140 IFT172 IMPDH1 IMPG1 IMPG2 KIAA1549 KIF3B KIZ KLHL7 LRAT MAK MERTK MVK NEK2 NEUROD1 NR2E3 NRL OFD1 PCARE PDE6A PDE6B PDE6G POMGNT1 PRCD PROM1 PROS1 PRPF3 PRPF31 PRPF4 PRPF6 PRPF8 PRPH2 RBP3 RDH12 REEP6 RGR RHO RLBP1 ROM1 RP1 RP1L1 RP2 RP9 RPE65 RPGR SAG SAMD11 SEMA4A SLC7A14 SNRNP200 SPATA7 SPP2 TOPORS TRNT1 TTC8 TULP1 USH2A ZNF408 ZNF513

Column: mmc6.xlsx-Monogenic_disease_genes-Usher_syndrome
Caption: of LD expanded SNPs that encoded an amino acid change or premature stop codon (**Data S5**)  Data S5. Disease genes containing coding variants, related to Figure 4
Genes (16): ABHD12 ADGRV1 ARSG CDH23 CEP250 CEP78 CIB2 CLRN1 ESPN HARS1 MYO7A PCDH15 USH1C USH1G USH2A WHRN

Column: mmc7.xlsx-AMD-Nearest_gene_s
Caption: to the 7,034 unique SNPs after LD expansion that localized to the noncoding genome (**Data S6**)  Data S6. Summary of noncoding SNPs and prioritization results, related to Figures 4, 5, and 6
Genes (101): ABCA1 ABHD2 ACAD10 ACKR3 ALDH1A2 ALDH2 APOC1 ARHGAP21 ARMS2 ATF6B ATP6V0D1 B3GLCT BBS9 BRAP C2 C3 C9 CD46 CDH22 CETP CFB CFH CFHR2 CFHR5 CFI CIMIP1 CLIC5 CNN2 CNTN4 COL8A1 CTRB2 CYP4B1 DPF3 FAM135B FGD6 FKBPL FRK FUT6 GJA1 GLI3 HERC2 HERPUD1 HTRA1 KCNT2 KCTD15 LYAR MAPKAPK5 MARK4 MBL2 MBP MCHR2 MCUB NDUFC2-KCTD14 NECTIN2 NELFE NMRK2 NOTCH4 NPLOC4 NT5DC1 PBX2 PCDH9 PILRA PKNOX2 PLA2G12A PPP1R35 PRDM1 PRRT1 RAD51B REST RREB1 SCPEP1 SDK1 SKIC2 SLC16A8 SLC44A4 SOD2 SPACDR SPEF2 SRPK2 STOX2 SYN3 TDRP TGFBR1 TMEM116 TMEM97 TNFAIP1 TNR TOMM40 TRAPPC9 TRPM1 TRPM3 TSC22D4 TSN TSPAN11 TYR UQCRFS1 VEGFA VEZT WHR1 ZCWPW1 ZNF335

Column: mmc7.xlsx-AMD-Co-accessible_promoter_s
Caption: to the 7,034 unique SNPs after LD expansion that localized to the noncoding genome (**Data S6**)  Data S6. Summary of noncoding SNPs and prioritization results, related to Figures 4, 5, and 6
Genes (7): ABCA7 ATF6B HTRA1 NT5DC1 REST TGFBR1 WDR18

Column: mmc7.xlsx-AMD-Linked_gene_s
Caption: to the 7,034 unique SNPs after LD expansion that localized to the noncoding genome (**Data S6**)  Data S6. Summary of noncoding SNPs and prioritization results, related to Figures 4, 5, and 6
Genes (7): COP1 ERP44 GALNT12 HTRA1 KCNK9 PRTFDC1 RREB1

Column: mmc7.xlsx-AMD-Significantly_associated_gene_s
Caption: to the 7,034 unique SNPs after LD expansion that localized to the noncoding genome (**Data S6**)  Data S6. Summary of noncoding SNPs and prioritization results, related to Figures 4, 5, and 6
Genes (14): ARL16 ATF6B BAG6 CD46 CHMP7 DXO HTRA1 KCNT2 MTMR10 NIT2 PLEKHA1 REST RLBP1 TSPYL4

Column: mmc7.xlsx-Glaucoma-Nearest_gene_s
Caption: to the 7,034 unique SNPs after LD expansion that localized to the noncoding genome (**Data S6**)  Data S6. Summary of noncoding SNPs and prioritization results, related to Figures 4, 5, and 6
Genes (143): ABCA1 ACOXL ADAMTS8 AFAP1 AGBL2 ALCAM AMY2A ANGPT1 ANKH ANTXR1 APBB2 AREL1 ARHGEF12 ARHGEF3 ATXN2 BCAS3 BICC1 BNIP1 BRAP C10orf53 C14orf39 CACNA1A CADM2 CALD1 CAV1 CAV2 CDH11 CHEK2 CHRDL1 CNTNAP2 COL11A1 COL8A2 CTTNBP2 CYP26A1 DCDC1 DDR2 DERA DGKD DISP3 DNAJC24 DST EEIG1 EFHC2 ELOVL5 ELP4 ETS1 EXOC2 EYA2 FAM13A FARS2 FBXO32 FERMT2 FLNB FMNL2 FNDC3B GAS7 GLIS1 GLIS3 GMDS GNB1L GNL2 GPM6B GTF2E2 H1-0 HERC2 HLA-G IQGAP1 KALRN KLF5 KLHL38 KPNB1 LHPP LIM2 LMO7 LMX1B LOXL1 LPP LTBP2 LTBP3 MADD MAPT ME3 MECOM MOV10 MPP7 MYBPC3 MYOF NCKAP5 NKG7 NPEPPS NR1H3 NUDT7 OR10W1 OR5B12 OR5B17 PCMTD1 PDE7B PLCE1 PLEKHA7 PNPT1 POU6F2 PPM1A PRKAG2 PSMC3 PTCD2 PTHLH RAPGEF5 RAPSN RARB RBPMS RERE RPE65 RSPO1 RTL9 SCFD2 SEMA3C SEPTIN7 SH2B3 SIX1 SLC30A10 SMAD6 SMG6 SRBD1 SRSF3 SUPT3H TCF12 TCIM TES TFEC TGFBR3 THSD7A TLCD5 TMCO1 TMEM181 TMEM263 TMTC2 TRAPPC3 TRIOBP TXNRD2 UST VPS13C ZFPM2 ZNF280D

Column: mmc7.xlsx-Glaucoma-Co-accessible_promoter_s
Caption: to the 7,034 unique SNPs after LD expansion that localized to the noncoding genome (**Data S6**)  Data S6. Summary of noncoding SNPs and prioritization results, related to Figures 4, 5, and 6
Genes (20): ADAMTS15 AFAP1 ARHGEF12 BICC1 C10orf53 CAV1 COL8A2 DDB2 DPM2 FBXO32 GCAT H1-0 LOXL1 MOV10 NPEPPS PLEKHA7 RAPSN SMAD6 SRR STK38

Column: mmc7.xlsx-Glaucoma-Linked_gene_s
Caption: to the 7,034 unique SNPs after LD expansion that localized to the noncoding genome (**Data S6**)  Data S6. Summary of noncoding SNPs and prioritization results, related to Figures 4, 5, and 6
Genes (15): ANKH ANXA13 ARHGEF12 C14orf39 CALM3 CPNE5 CRY1 DGKD EFCAB13 NPEPPS SMG6 ST14 STK38 TFAP2B YLPM1

Column: mmc7.xlsx-DR-Nearest_gene_s
Caption: to the 7,034 unique SNPs after LD expansion that localized to the noncoding genome (**Data S6**)  Data S6. Summary of noncoding SNPs and prioritization results, related to Figures 4, 5, and 6
Genes (98): AGAP1 AJAP1 ALK ANKRD30A ANKRD52 APOF ARAP2 ARB2A ARHGAP22 ARHGEF28 C1orf94 C6orf118 CCNL1 CD96 CHCHD6 CNPY2 COMMD1 CPM CREB5 CS CSMD1 DPP10 FAXC FSTL5 GAP43 GOLIM4 GPATCH2 GPR158 GRP GUCY1B1 HS6ST3 IL23A INPP4B INSR KCNK1 KCNN3 KCNQ5 KIAA0825 KIF24 KLHDC7A MAN2A1 MBL2 MED13L MPRIP MRPS15 MTHFS MYORG MYSM1 MYT1L NAALADL2 NEGR1 NNT NOX4 NRXN3 NUDT12 NUDT2 OC90 OR13D1 OR13G1 OR6N1 OSCP1 PAN2 PIK3R1 PLXDC2 POP4 PRKAG2 PTGDR RAB4A RGS13 SERPINI1 SLC16A7 SLC28A3 SLC37A3 SLC39A10 SLK SNTB1 STAT2 STT3B STUM SYT4 TAFA2 TBC1D5 TCF4 TMEM94 TNFAIP6 TRIM77 TTC39C UBXN2A UST UTRN VEPH1 VPS13C VSTM2B WDR72 ZFP14 ZFP82 ZNF572 ZNF735

Column: mmc7.xlsx-Myopia-Nearest_gene_s
Caption: to the 7,034 unique SNPs after LD expansion that localized to the noncoding genome (**Data S6**)  Data S6. Summary of noncoding SNPs and prioritization results, related to Figures 4, 5, and 6
Genes (426): A2M ABCA1 ABHD5 ADAMTSL1 ADCY5 AFG3L2 AGMO AJAP1 AKAP13 AKAP6 ALKAL2 ANKLE2 ANKS1B ANO3 ANTXR2 AP1B1 AP1M1 APH1B API5 ARHGAP22 ARID1B ARID2 ASB1 ASNS ASPA B4GALNT2 BARHL2 BCAS3 BICC1 BLNK BMP2 BMP3 BMP4 BMP6 BPIFA2 BPTF C10orf90 C14orf39 C2CD5 C3orf70 C4BPA CA8 CACNA1D CACNA2D3 CADM2 CAPZA2 CARMIL2 CAST CCDC134 CCSER2 CCZ1B CD34 CD55 CDH13 CDH8 CDHR1 CDIN1 CDK12 CDKN2AIP CDKN3 CDRT15 CDYL CES5A CFAP299 CHD4 CHD7 CHKB CILP2 CLCA4 CLEC10A CLNK CLSTN2 CLU CNTN5 CNTN6 CNTNAP4 CNTNAP5 COL11A1 CPSF2 CRIPT CTBP2 CTNNB1 CTNND2 CUBN CXorf66 CYP26A1 DDX60 DDX60L DENND1A DHX15 DIPK2A DLG2 DMAC1 DNAH9 DNAJB12 DNAJC5B DOCK9 DPF3 DPP6 DRD1 DSCAML1 DUSP1 DYSF EFEMP1 EGR3 EIF2S2 EIF3E ENAH ENOX1 ERI1 EXOC6B FABP5 FAM13A FAM241A FAT4 FBN1 FBRSL1 FBXL20 FBXO7 FCRL5 FGF5 FHIT FLI1 FLT1 FNDC3B FRAS1 FRMD4B FRMPD2 FYB1 GABRR3 GAS6 GATA4 GATAD2A GATM GJD2 GLG1 GNAS GNGT2 GNPDA2 GPC6 GPD2 GPR142 GPR35 GRAMD1B GRAMD2B GRIA4 GRIN2B GRM3 GRM7 H2BC13 HABP2 HDGFL1 HHAT HIVEP3 HPSE2 HS6ST1 HYDIN IFFO1 IFT54 IMPA2 INSR IPPK IRAK1BP1 IRF5 IRX1 ITPRID2 KCNA4 KCNAB2 KCNMA1 KCNQ5 KCTD15 KDM4C KIAA1328 KIRREL1 KLF4 KLF5 KLF9 KLHL1 KMT2E KNG1 L3MBTL3 LAMA2 LILRB1 LRFN5 LRIT1 LRIT2 LRMDA LRPPRC LRRC4C LZTS1 MAD1L1 MAP1LC3B MAP3K7 MAU2 MCF2L2 MED1 MED13L MEI1 METAP1D MEX3B MFAP5 MFSD2A MGAT4C MGMT MIPEP MLLT3 MPPED2 MTHFD1L MVB12B MYO1D MYO5B MYOF NAALADL1 NAV3 NDUFA13 NDUFB1 NECTIN3 NEUROD2 NFASC NFIA NKAIN2 NLRP8 NOG NOP2 NPLOC4 NPPC NR5A2 NREP NRXN1 NT5DC1 NTM NUDCD1 NUP35 OLA1 OLAH OOEP OPRK1 OR14J1 OR2G6 OR2J2 OR4A47 OR4E2 OR5AP2 OR5M1 OR5M10 OR5M11 OR5M3 OR5M8 OR5M9 OR5V1 OR8U3 OR9K2 OSBPL6 PAG1 PARP8 PAX3 PBX1 PC PCBP3 PCCA PCDH1 PCDH7 PDE11A PDE3A PDE6G PDE7A PDGFB PDHA1 PGBD1 PIP4K2A PKD1L2 PLCH1 PLCH2 PLCL1 PLD5 PML PNPLA8 POLR2A POLR2K POLR2M PPFIBP1 PPM1A PPM1E PPP1R3B PRB4 PRELID3A PRSS16 PRSS56 PRTN3 PTK2 PTPN5 PTPRD PTPRN2 PTPRR PYM1 PZP RALY RALYL RAPGEF2 RASGEF1B RASGRF1 RBM19 RBMS3 RCBTB1 RCE1 RFWD3 RGR RNASEH2C RNF135 RNF144A RNLS RORB ROS1 RPS6KA2 RPTOR RSPO2 RTN1 RYK RYR2 SAC3D1 SACK1F SAMD5 SCAF11 SCAND3 SCML4 SCN11A SCN3B SEMA3E SEMA4F SEPTIN9 SFRP4 SH2D4B SH3GLB1 SH3RF3 SHISA2 SHISA6 SIX1 SIX3 SLC14A2 SLC16A1 SLC16A7 SLC24A3 SLC25A12 SLC2A5 SLC30A10 SLC35D1 SNCAIP SNTB1 SOX3 SOX7 SPATA19 SPR SPTBN1 SRPK2 SRSF11 SSR1 ST18 STX1A STXBP6 SUMF1 SV2B SYT14 TAC1 TACC2 TAFA2 TBC1D21 TBX20 TBXT TCF7L2 TCP11L2 TFAP2B TFAP2D TGFBR1 THRB TJP2 TMEM178B TMEM212 TMEM229B TMEM67 TMEM68 TMEM98 TNFSF12 TNIP1 TNPO3 TOP6BL TOX TPT1 TRHDE TRIM25 TRIM49B TRIML1 TRPC4 TRPM3 TSHZ3 TSPAN10 TTC8 TUBB3 UBE3A UFM1 USP43 VIPR2 VPREB1 VPS13B WDR48 YJEFN3 ZBTB38 ZDHHC11 ZEB2 ZER1 ZIC3 ZKSCAN3 ZKSCAN4 ZKSCAN8 ZMAT4 ZNF165 ZNF281 ZNF366 ZNF385B ZNF397 ZNF536 ZNF692 ZNF92 ZSCAN12 ZSCAN23 ZSCAN26 ZSCAN9

Column: mmc7.xlsx-Myopia-Co-accessible_promoter_s
Caption: to the 7,034 unique SNPs after LD expansion that localized to the noncoding genome (**Data S6**)  Data S6. Summary of noncoding SNPs and prioritization results, related to Figures 4, 5, and 6
Genes (41): A2M ABI3 BICC1 BMP6 BPTF C3orf70 CCDC134 CD55 CDH13 CDHR1 CILP2 CRB2 DPF3 DSCAML1 DUSP1 GATAD2A IFIT1 KCNA4 LRFN4 LRIT1 LRIT2 MEX3B NFIA PARP8 PTPRR RASGRF1 RCBTB1 RD3L RGR RORB SCN3B SIX3 SLC16A1 SPTBN1 STAC2 TFAP2B TGFBR1 TJP2 TMEM184A TSPYL4 ZMAT4

Column: mmc7.xlsx-MacTel-Nearest_gene_s
Caption: to the 7,034 unique SNPs after LD expansion that localized to the noncoding genome (**Data S6**)  Data S6. Summary of noncoding SNPs and prioritization results, related to Figures 4, 5, and 6
Genes (16): CD109 CPS1 DNAJC24 ELAVL1 ELP4 EOMES IMMP1L KLF15 NIPSNAP2 PHGDH PPP2R5A PSPH REEP3 SLC1A4 TRIB1 TTC39B
